Paper: PMC12582747
Gene lists read by software from the paper's tables and supplementary files (Rummagene). Names were converted to human gene symbols, whatever the organism studied; row order is not kept.

Column: medi-104-e45486.nxml-Table_1-ID
Genes (9): ANXA1, APOE, COL18A1, CTSB, DPP4, LGALS3, PTX3, THBD, TIMP1

Column: medi-104-e45486.nxml-Table_3-Ligand
Genes (6): ALB, CTSB, DPP4, MCAT, MMP9, PPARG
